Source: Rummagene, which extracts columns of genes from supplementary tables. Genes are given as human symbols even where the study used another organism, and not in the table's order.

Genes (76): ABRAXAS1, ADCY3, AHRR, AKAP9, AMFR, AP4B1, APOBEC3A, APOBEC3B, ARRDC3, ASCC2, ATF7IP, ATG10, BCL2L15, BTN2A1, BTN3A2, CASP8, CBX6, CCDC127, CCDC170, CCDC91, CDCA7L, CEND1, CENPO, CES1, CFL1, COQ5, COX11, CYP51A1, DCLRE1B, DDA1, DFFA, DNAJC27, EFEMP2, ELL, ENPP7, ESR1, GATAD2A, H2BC13, H4C13, HAPLN4, HLF, HSPA4, KCNN4, L3MBTL3, LRRC25, LRRD1, MRPS18C, NOL12, NUDT17, OGFOD1, PEX14, PGPEP1, PIDD1, PPIL3, PRC1, PTPN22, RCCD1, RHBDD3, RNF115, RPS23, SDHA, SETD9, SIRT5, SIVA1, SMG9, SSBP4, SYNE1, TEFM, TGFBR2, TLR1, TM6SF2, TMEM184B, TNNT3, TNS1, ZBTB38, ZNF703
Column: 41467_2018_8053_MOESM14_ESM.xlsx-ST13-Supplementary_Data_13_Results_from_EUGENE_gene-based_analysis_for_target_genes_of_sentinel_risk_variants_for_overall_breast_cancer; 41467_2018_8053_MOESM4_ESM.xlsx-ST3-Unnamed_9; 41467_2018_8053_MOESM5_ESM.xlsx-ST4-Unnamed_8
Caption: significant gene-based association in the adjusted GWAS results (EUGENE P < 0.05; Supplementary Data **13**)  Supplementary Data 13

Genes (14): CCDC127, CCDC91, CDCA7L, CENPO, CES1, COQ5, EFEMP2, HLF, NOL12, SETD9, SYNE1, TNNT3, TNS1, ZNF703
Column: 41467_2018_8053_MOESM6_ESM.xlsx-ST5-Unnamed_11
Caption: predicted target gene, 10 had two, and 11 had three or more (Supplementary Data **5**)  Supplementary Data 5

Genes (12): CASP8, CCDC170, CUL5, DDA1, ESR1, MCHR1, OCEL1, PEX14, RALB, SYNE1, WDR43, ZNF703
Column: 41467_2018_8053_MOESM18_ESM.xlsx-ST17-Unnamed_11
Caption: target genes in the Milne et al. GWAS3 (Supplementary Data 16 and Supplementary Data **17**)  Supplementary Data 17

Genes (23): ADCY3, ATM, CASP8, CCDC170, CCNE1, CENPO, CUL5, DDA1, DNAJC27, ESR1, KCNN4, L3MBTL3, MCHR1, MDM4, NPAT, OCEL1, PEX14, PIK3C2B, RALB, SMG9, SYNE1, WDR43, ZNF703
Column: 41467_2018_8053_MOESM24_ESM.xlsx-ST23-Supplementary_Data_23_Results_from_EUGENE_gene-based_analysis_for_target_genes_of_sentinel_risk_variants_for_ER-negative_breast_cancer; 41467_2018_8053_MOESM17_ESM.xlsx-ST16-Unnamed_9; 41467_2018_8053_MOESM16_ESM.xlsx-ST15-Unnamed_8
Caption: significant gene-based association in the adjusted GWAS results (EUGENE P < 0.05; Supplementary Data **23**)  Supplementary Data 23

Genes (8): GSTM2, IMP3, IRF1, MAN2C1, PPP2R1B, SEMA4A, SIK2, SIN3A
Column: 41467_2018_8053_MOESM11_ESM.xlsx-ST10-Supplementary_Data_10_Sentinel_eQTL_included_in_the_EUGENE_gene-based_analysis_of_overall_breast_cancer
Caption: gene-based association after correcting for multiple testing (EUGENE P < 0.05/19,478 = 2.5 × **10**)  Supplementary Data 10

Genes (18): ADCY3, CCDC170, CCNE1, CENPO, CUL5, DDA1, DNAJC27, ESR1, KCNN4, L3MBTL3, MCHR1, MDM4, NPAT, PIK3C2B, RALB, SMG9, SYNE1, ZNF703
Column: 41467_2018_8053_MOESM19_ESM.xlsx-ST18-Supplementary_Data_18_Summary_of_directional_effect_of_individual_sentinel_risk_variants_for_ER-negative_breast_cancer_on_target_gene_expression
Caption: and higher gene expression for 11 genes (summary in Table 4 and Supplementary Data **18**)  Supplementary Data 18

Genes (65): ABRAXAS1, ADCY3, AHRR, AKAP9, AMFR, APOBEC3A, APOBEC3B, ARRDC3, ASCC2, ATF7IP, ATG10, BCL2L15, BTN2A1, CBX6, CCDC127, CCDC170, CCDC91, CDCA7L, CEND1, CENPO, CES1, CFL1, COQ5, COX11, CYP51A1, DCLRE1B, DDA1, DFFA, DNAJC27, EFEMP2, ELL, ENPP7, ESR1, GATAD2A, H4C13, HAPLN4, HLF, HSPA4, KCNN4, L3MBTL3, LRRC25, LRRD1, MRPS18C, NUDT17, OGFOD1, PGPEP1, PIDD1, PPIL3, PTPN22, RCCD1, RHBDD3, RNF115, RPS23, SIRT5, SIVA1, SMG9, SYNE1, TEFM, TGFBR2, TLR1, TM6SF2, TMEM184B, TNS1, ZBTB38, ZNF703
Column: 41467_2018_8053_MOESM7_ESM.xlsx-ST6-Supplementary_Data_6_Summary_of_directional_effect_of_individual_sentinel_risk_variants_for_overall_breast_cancer_on_target_gene_expression
Caption: allele was associated with lower expression for 43 genes (e.g. GATAD2A, FAM175A, KCNN4, and CTB-1**6**)  Supplementary Data 6

Paper: PMC6465407
